Paper: PMC5614607
Source: Rummagene, which extracts columns of genes from supplementary tables. Genes are given as human symbols even where the study used another organism, and not in the table's order.

Column: pone.0185400.s002.xlsx-combined_Tai_Cong_HTS_RNAICut_H-Gene_Symbol
Caption: are provided as supplementary material Excel file on the HTS-Net Web site and as **S2 File**  Genes reported as targets for the Tai dataset.This file lists genes detected as targets in the original Tai publication, by Gonzales’s method, and HTS-Net, Hotnet2 and CARD algorithms.(XLSX)  Click here for additional data file
Genes (1161): AAR2, ABCC8, ABCF3, ACAA2, ACE, ACIN1, ACOT8, ACOX1, ACP1, ACP6, ACSL6, ACTB, ACTL6B, ACTR2, ACTR3, ADAM2, ADCY2, ADCY3, ADCY5, ADD2, ADORA2B, ADRA1B, ADRA2B, AGAP1, AGL, AGO1, AGO2, AIF1, AIFM1, AIPL1, AJUBA, AKAP4, AKAP6, AKAP8L, ALDH2, ALDH3A2, ALG2, AMOTL2, ANKRD2, ANKRD6, ANXA1, ANXA11, ANXA13, APBA1, APOC1, APOD, APOF, APOM, ARCN1, ARF1, ARF3, ARFGEF1, ARFGEF2, ARFIP2, ARG1, ARG2, ARHGAP33, ARHGDIG, ARHGEF15, ARHGEF4, ARID1A, ARL1, ARL15, ARL2, ARL2BP, ARL3, ARL8B, ARNT2, ASGR2, ASIP, ASZ1, ATF4, ATF6, ATG4C, ATP2B4, ATP5MF, ATP6V0A4, ATP6V1D, ATP7A, ATRAID, ATXN2L, AURKC, AXIN2, B4GALT3, BAAT, BAZ1A, BBLN, BCAT1, BCHE, BCKDHB, BCL2, BCL2A1, BCL2L2, BDKRB2, BECN1, BEX1, BIK, BLMH, BMP5, BMPR1A, BOK, BOLL, BPI, BPIFC, BRCA2, BRD4, BRK1, BSPRY, BYSL, C14orf119, C1QB, C1QTNF5, C1R, C4A, C4BPA, C4BPB, C7orf25, C8A, C8G, CA2, CA4, CACNA1C, CACNB3, CACNB4, CACNG1, CACYBP, CALB1, CALCR, CALCRL, CANX, CAPRIN1, CAPZA2, CAPZA3, CARD8, CARHSP1, CATSPER1, CBFA2T3, CBR3, CBX1, CBY2, CC2D1A, CCDC12, CCDC137, CCKAR, CCKBR, CCL2, CCL21, CCNDBP1, CCNK, CCS, CD151, CD28, CD40LG, CD55, CD5L, CD7, CD86, CD8A, CD8B, CD93, CDC14A, CDC42, CDC42EP2, CDC42EP4, CDC5L, CDC6, CDCP1, CDK2AP2, CDK7, CEACAM3, CEBPD, CEBPZ, CELF3, CELSR2, CEP44, CERS2, CFAP206, CGB8, CHD4, CHIC2, CHKA, CHKB, CHM, CHMP1A, CHMP2A, CHMP3, CHMP4A, CHMP5, CHMP6, CHRAC1, CHRNA3, CHRNB1, CHRNB4, CHST12, CKAP5, CLCA1, CLCN3, CLCN7, CLDN1, CLEC4M, CLGN, CLSPN, CMKLR1, CNDP1, CNDP2, CNKSR2, CNR1, CNTF, CNTN2, CNTNAP4, COASY, COG1, COG2, COG3, COG4, COG5, COG7, COL8A1, COL8A2, COL9A1, COLQ, COMMD1, COMMD10, COMMD2, COMMD6, COMP, COMT, COPA, COPB1, COPB2, COPG1, COPS5, COPZ1, COQ9, CORT, CPEB1, CPLX2, CREB3L3, CRY2, CRYAA, CRYAB, CRYBA1, CRYBA4, CRYBB2, CRYGC, CS, CSNK1A1L, CSPG5, CST3, CST5, CSTA, CSTF1, CSTF3, CSTPP1, CTAG1A, CTNND1, CTNND2, CTRC, CTSF, CTSH, CTSS, CUL4B, CX3CR1, CXCL13, CYB5A, CYB5R3, CYP11A1, CYP11B1, CYP11B2, CYP2C9, CYP2E1, DAO, DAOA, DAPK1, DAPK3, DAZ4, DAZL, DBI, DBN1, DBNL, DCLRE1C, DCTN4, DCX, DDN, DDX24, DERL2, DGCR8, DGKA, DHPS, DHX15, DHX29, DLAT, DLGAP2, DLK1, DMBT1, DMC1, DMD, DNAJC1, DNAJC10, DPYSL3, DPYSL4, DPYSL5, DRD5, DROSHA, DRP2, DTX3L, DUSP12, DYNLRB1, DYSF, DZIP1, EAPP, EBNA1BP2, EEA1, EFEMP1, EFNB3, EHBP1, EHD1, EHD2, EHD3, EHHADH, EIF1, EIF1AX, EIF2B1, EIF2S2, EIF2S3, EIF3D, EIF3F, EIF3H, EIF3I, EIF3M, EIF4A1, EIF4A2, EIF4E2, EIF4EBP3, EIF4G3, EIF5A2, ELAVL2, ELL, ELMO1, ELOA, ELOB, EMILIN1, EMILIN2, EMP3, ENSA, EPC1, EPHB3, EPRS1, ERCC1, ERCC3, ERGIC1, ETV7, EXO1, EXOC2, EXOC3, EXOSC9, EXT1, EYA1, EYA3, F13B, F7, FABP3, FAM219A, FANCA, FANCC, FANCE, FANCF, FARSB, FBL, FBLN5, FBXL18, FBXO21, FBXO32, FCER2, FCN2, FDFT1, FGA, FGB, FGD1, FGF2, FGF3, FGG, FH, FHOD1, FKBP8, FLNC, FSD2, FSIP2, FUNDC2, FXYD2, FYTTD1, FZD3, FZD5, FZD8, FZR1, GABRB1, GABRG2, GAL, GALNT5, GALR1, GALR2, GART, GATA4, GCN1, GDI1, GGA3, GGCX, GHSR, GIPC2, GIPC3, GJA5, GJA8, GJC1, GLRX2, GM2A, GMNN, GNA11, GNAI1, GNAO1, GNB2, GNB4, GNG10, GNG11, GNG7, GOPC, GOT2, GPI, GPLD1, GPR143, GPR151, GRP, GRPR, GTPBP4, H1-10, H2AC18, H2AC25, H2BC3, H4C16, HACD3, HACL1, HAMP, HAS1, HAVCR1, HCRT, HCRTR1, HDAC8, HECW1, HELB, HES4, HEXA, HIPK1, HIRA, HMG20B, HMGB2, HMGN1, HMGN2, HNF4A, HNRNPAB, HNRNPLL, HOMER2, HOMEZ, HOXA13, HOXA7, HOXC8, HOXC9, HOXD10, HOXD4, HPS3, HPS4, HPS6, HRK, HSF1, HTATSF1, HTR1B, HTR1D, HTR2C, HUS1, HYAL4, ICAM3, IDS, IFIT5, IFITM1, IFNA1, IFNL1, IFNLR1, IGBP1, IKZF2, IKZF3, IKZF5, IL11, IL11RA, IL12A, IL12B, IL12RB2, IL15, IL15RA, IL17RB, IL18, IL18R1, IL18RAP, IL1RAP, IL2, IL21, IL21R, IL22, IL22RA2, IL23A, IL23R, IL25, IL2RA, IL3, IL36R, IL36RN, IL37, IL4I1, ILK, ILKAP, IMPA1, INTS6, INVS, IPO11, IQGAP1, ISG15, ISOC2, ITGA7, ITGAL, ITGAX, ITIH4, ITM2C, IVL, JTB, KBTBD7, KCNC1, KCND1, KCND2, KCNG3, KCNIP1, KCNK4, KCNMA1, KCNMB1, KCNN4, KDELR2, KDM4A, KEL, KIAA1191, KIF17, KIF4A, KIFAP3, KIFC3, KLF9, KLHL26, KLHL42, KNTC1, KPNA1, KRT14, KRT20, KRT31, KY, L3MBTL1, LAG3, LAMTOR5, LCP1, LEPR, LGALS1, LGALS3BP, LHX2, LIMS2, LMNTD2, LMO1, LNP1, LNPEP, LNPK, LOXL1, LPP, LRP12, LRP5, LRRC59, LRRC7, LRRCC1, LTB4R2, MADD, MAEA, MAFK, MAGEA9, MAGOH, MAL2, MAP3K14, MAPK14, MAPK8, MARCHF2, MASP1, MBD6, MBL2, MC4R, MDC1, MDH2, MED19, MED8, MED9, MEIS2, MELTF, MEN1, METTL1, METTL9, MFAP4, MFRP, MIB1, MICOS13, MID1, MIP, MIS12, MKS1, MLLT1, MLLT10, MLNR, MLX, MMP13, MMP8, MNT, MOCS2, MPC1, MPHOSPH10, MPHOSPH9, MPL, MPP1, MRE11, MRGPRX2, MRPL23, MRPS12, MRPS9, MSRB1, MTMR2, MTMR6, MTMR9, MUS81, MXI1, MYC, MYCBPAP, MYL2, MYO7A, MYOT, NAB1, NAPA, NCAPD2, NCKAP1, NCOA6, NDUFA6, NDUFS7, NEDD4L, NEDD8, NEO1, NFASC, NFKBIB, NFX1, NHLRC1, NLGN3, NLRP2, NMB, NME2, NME7, NMRK2, NOC4L, NOL12, NOM1, NOP14, NOP58, NOS1AP, NOX1, NPAS4, NPHP4, NPY1R, NPY2R, NR1H3, NR5A2, NRIP2, NRSN1, NRXN3, NSFL1C, NT5C2, NTN1, NUAK2, NUB1, NUDT3, NUF2, NUFIP2, NUP58, NUP98, NUPR1, NXF1, OAZ1, OAZ2, ODC1, ODF1, ODF2, OLFM2, OMP, OPRPN, OPTC, OR1J2, OR6K3, OR8K1, ORC3, ORC6, OSTM1, OXSR1, P2RX7, PABPN1, PACSIN1, PACSIN2, PAFAH1B1, PAFAH1B2, PARP14, PARVB, PATZ1, PAX7, PAXIP1, PBRM1, PDCD10, PDCD5, PDE4D, PDE4DIP, PDHA1, PDK2, PDK3, PDK4, PDZD11, PER2, PES1, PFKM, PHF10, PHKG1, PHLDB2, PHYH, PI4KA, PI4KB, PIK3CA, PIP4K2A, PIP5K1A, PISD, PITPNA, PKP3, PLA2G12A, PLA2G1B, PLAA, PLAAT2, PLCD4, PLK1, PLK3, PLXNA1, PLXNB1, PMS2, PODXL, POLA1, POLB, POLG, POLR2D, POLR2H, POLR2J, POLR2K, POLRMT, POMP, POP7, POR, POU2F2, POU3F1, POU3F2, PPFIBP1, PPIC, PPP1CB, PPP1R12B, PPP1R12C, PRDX1, PRIM1, PRIM2, PRKAB2, PRKAG1, PRKAG2, PRKG2, PRM1, PRMT3, PROS1, PROX1, PRSS2, PRX, PSMB1, PSMB7, PSMB8, PSMC6, PSMD1, PSMD12, PSMD13, PSMD3, PSMD4, PSMD8, PTPN1, PTPN6, PTPN9, PTPRH, PTS, PTX3, PUM2, PUM3, PYY, RAB35, RAB5C, RAB7A, RAB8A, RABEPK, RABIF, RAD1, RAD50, RAD51, RAD51C, RAD54L, RAG1, RAG2, RAMP2, RAN, RANBP3, RAPSN, RARS1, RB1, RBM12, RBM39, RBM8A, RCC1, RCN3, RFLNA, RGL1, RGPD5, RGS1, RGS17, RHBDL2, RHOH, RHOQ, RINT1, RIT2, RLF, RNF128, RNF138, RNF152, RNF20, RNF4, ROBO1, RORB, RORC, RP2, RPAP2, RPGRIP1, RPH3A, RPL11, RPL17, RPL22, RPL35A, RPL36AL, RPL38, RPLP0, RPS10, RPS11, RPS12, RPS13, RPS14, RPS15, RPS15A, RPS16, RPS18, RPS19, RPS2, RPS20, RPS23, RPS24, RPS25, RPS26, RPS27A, RPS28, RPS29, RPS3, RPS3A, RPS4X, RPS5, RPS6, RPS6KA4, RPS7, RPS8, RPS9, RPSA, RSF1, RTRAF, S100A12, S100A2, S100P, S100Z, SARAF, SATB1, SBF1, SCAMP5, SCN3B, SCNN1A, SCNN1D, SCNN1G, SCP2, SDCBP2, SEC13, SECTM1, SELL, SEMA3A, SEMA3B, SEMA4A, SEMA6D, SENP8, SEPHS1, SERBP1, SERPINA4, SERPINB2, SERPINB3, SERPINB4, SERTAD1, SESN2, SF3A1, SF3A2, SF3B3, SFTPB, SGO1, SH2D4A, SHANK2, SHANK3, SHPRH, SIRAL2, SIVA1, SIX2, SIX4, SIX5, SKP1, SLC12A2, SLC12A6, SLC1A2, SLC1A4, SLC1A5, SLC22A1, SLC25A38, SLC30A4, SLC34A1, SLC34A2, SLC35E1, SLC4A4, SLC4A7, SLC7A7, SLC9A3, SLC9A7, SMARCA5, SMARCD3, SMC1B, SMC2, SMC3, SNF8, SNRPB2, SNTA1, SNUPN, SNX3, SNX4, SNX5, SOBP, SOD3, SOFU1, SORBS2, SPAG4, SPATA13, SPDL1, SPHK2, SPRR1A, SPRR3, SRC, SRF, SRGAP2, SRP14, SRP9, SRPK1, SRPK2, SRY, SSBP1, SSBP4, SSR4, SSX2, SSX3, ST14, STAM, STARD3, STAT4, STATH, STK16, STK24, STOML3, STON2, STT3A, STX16, STX2, STX6, STYX, SUCLG1, SUCLG2, SUPT4H1, SV2B, SYN2, SYNE3, SYNRG, SYT1, SYT3, SYT4, SYT5, TAF10, TAF3, TAF6, TAL2, TAP2, TAS2R1, TBC1D15, TBK1, TBL3, TCAP, TCEAL2, TCERG1, TCF20, TCFL5, TCHP, TCL1A, TDP1, TFAM, TFB1M, TGM1, THAP11, THPO, THRAP3, TIMELESS, TIMM8A, TIMP3, TIPIN, TJP3, TLCD3A, TLK2, TLX1, TM4SF1, TMEM230, TMEM43, TMEM67, TMEM9, TMOD2, TNFAIP2, TNFRSF1B, TNFRSF8, TNKS2, TNNI3K, TNNT3, TOLLIP, TOMM22, TOMM40, TOPBP1, TOR1A, TOR1B, TP53I3, TPD52L2, TPD52L3, TPM3, TPP1, TPST2, TPT1, TRAT1, TRIM11, TRIM27, TRIM41, TRIM62, TROAP, TRPC4, TRPC5, TRPC6, TRPM2, TRPV5, TSHZ1, TSPAN7, TSPO, TSPOAP1, TST, TTC19, TUBA1C, TUFM, TXNIP, TXNRD1, TYR, TYRP1, UACA, UBB, UBD, UBE2G2, UBE2J2, UBE2N, UBE2V1, UBE3B, UMPS, UNC45A, UNC5C, UPK3A, USH1C, USH1G, USP18, USP28, USP54, UTP18, VAC14, VASN, VCAN, VIM, VIRMA, VPREB1, VPREB3, VPS13D, VPS25, VPS4A, VPS4B, VRK1, WARS1, WBP2, WDCP, WDR18, WDR4, WDR44, WDR46, WDR6, WFDC13, WNT5A, WWC1, WWOX, XCL1, XK, XPO4, XRCC3, YBX1, YEATS4, ZBTB14, ZBTB21, ZBTB48, ZC3H14, ZC3H15, ZDHHC17, ZDHHC3, ZFP36L1, ZFPL1, ZFYVE16, ZMAT1, ZMYND19, ZMYND8, ZNF141, ZNF202, ZNF208, ZNF263, ZNF286A, ZNF445, ZNF473, ZNF550, ZNF652, ZNF672, ZNF687, ZW10
